Paper: PMC8172534
Source: Rummagene, which extracts columns of genes from supplementary tables. Genes are given as human symbols even where the study used another organism, and not in the table's order.

Column: 42003_2021_2175_MOESM3_ESM.xlsx-Suppl_Fig_S2c-Unnamed_1
Caption: its Supplementary Information files. Source data for the figures are available in Supplementary Data **1**  Supplementary Data 1
Genes (8): CCND1, CCNE1, CCNE2, CDC25A, CDC45, CDC6, CDK6, E2F1
